Source: Rummagene, which extracts columns of genes from supplementary tables. Genes are given as human symbols even where the study used another organism, and not in the table's order.

Genes (6): CCL19 CCL20 CCL21 CCL3 CCL5 CCL7
Column: 1742-2094-10-19.pdf-10-Unnamed_0

Paper: PMC3566937
